Source: Rummagene, which extracts columns of genes from supplementary tables. Genes are given as human symbols even where the study used another organism, and not in the table's order.

Genes (121): PNKP, CACNA1I, GABRD, STXBP1, PRICKLE2, PPT1, TCF4, CSTB, SLC25A22, HTR1B, PRRT2, ADSL, SCN5A, HTR6, KCNH2, SYN1, SCN4B, GABRA1, CHRNA2, SRPX2, CDKL5, MAPK10, HTR3C, ZEB2, HTR3B, KCNQ3, POLG, GABRB3, NHLRC1, TBC1D24, SUMO1, HCN4, SCN2A, FOXG1, KCNE1, ARHGEF9, HCN1, UBE3A, MBD5, GRIN2B, CASR, HCN2, RNASEH2C, ST3GAL3, SLC9A6, KCNJ11, HTR3D, PRICKLE1, HCN3, HTR2B, LGI1, KCNQ1, CHRNB2, ME2, GAMT, CLN8, TSC2, RYR2, HTR1E, CHRNA4, SCN8A, CTSD, GRIN2A, KCNA1, CACNA1A, NRXN1, KCNQ2, TPP1, SCN1A, SCN1B, PIGA, SLC2A1, ALDH7A1, CHD2, MFSD8, MECP2, HTR1F, CACNA1H, EFHC1, TREX1, KCNE2, CLN5, HTR3E, TSC1, KCTD7, SCARB2, ATP1A2, CACNA1C, SPTAN1, HTR2A, CLCN2, PLCB1, ATP6AP2, HTR3A, CNTNAP2, SCN3B, SCN9A, RNASEH2A, GABRG2, PHOX2B, PNPO, KCNMA1, HTR4, HTR2C, CLN6, HTR1A, GATM, BRD2, PCDH19, SENP2, HTR5A, HTR7, CELSR1, RNASEH2B, CLN3, ARX, GAD2, SAMHD1, CACNB4, KCNE3, EPM2A
Column: pone.0189618.s001.docx-0-Gene
Caption: genes associated with epilepsy as well as the main genes associated with cardiac channelopathies (**S1 Table**)  List of genes included in the custom resequencing panel and the associated disease/s.(DOCX)  Click here for additional data file

Paper: PMC5736193
